Gene lists read by software from the paper's tables and supplementary files (Rummagene). Names were converted to human gene symbols, whatever the organism studied; row order is not kept.

Genes (16): COL6A1, CSNK2A2, HNRNPA2B1, HSPB1, KRT1, KRT10, KRT13, KRT4, KRT6B, KRT9, PPIA, PPP2R1A, PRDX1, PRDX3, PRDX6, RACK1
Column: main.nxml--Symbol
Caption: The relative abundancies of Rg3(S)-induced core proteins with significantly different expressions are listed in **Table 1**  Relative abundance of core proteins with the significantly differential protein expression in Rg3(S)-pretreated senescent HDFs6 h/0 hPPP2R1APRDX3PPIAHSPB1HNRNPA2B1PRDX1RACK1PRDX6CSNK2A2COL6A1KRT6BKRT1KRT10KRT4KRT9KRT13

Genes (147): ACLY, ACTA1, ACTB, ACTN1, ACTN2, ACTN3, ACTN4, ACTR3, ALDOA, ANPEP, ANXA1, ANXA2, ANXA5, ARF3, ARPC4, ATP5F1A, ATP5F1B, CALU, CAPG, CAPN2, CBR1, CCT2, CCT3, CCT8, CFL1, CLIC1, CLTC, COL6A1, COL6A2, CORO1C, CSE1L, CSNK2A2, CTSB, CYB5R3, DPYSL2, EEF1A1, EEF1D, EEF1G, EEF2, EHD2, EIF4A1, ENO1, ENO3, EZR, FSCN1, G6PD, GAPDH, GDI1, GDI2, GLUD1, GNAI2, GOT2, GPX3, GSTO1, HLA-A, HNRNPA2B1, HNRNPK, HNRNPU, HSD17B4, HSP90AA1, HSP90AB1, HSP90B1, HSPA1A, HSPA1L, HSPA2, HSPA5, HSPA8, HSPA9, HSPB1, INA, IQGAP1, KRT1, KRT10, KRT13, KRT15, KRT2, KRT33B, KRT4, KRT5, KRT6B, KRT7, KRT9, LDHA, LMNA, MDH2, MEIS3, MSN, MVP, MYH9, NCF4, NEFH, NEFM, P4HB, PCBP1, PCBP3, PDIA3, PDIA6, PFN1, PGAM1, PGK1, PHB1, PKM, PPIA, PPP2R1A, PRDX4, PRPH, PYGB, RAB10, RAB7A, RACK1, RNH1, RPL14, RPL18, RPN1, RPN2, RPS11, RPS3, RPS4X, RPS8, RPSA, SEC23A, SERPINH1, SLC25A4, SLC25A5, SPR, SSR4, TAGLN2, TCP1, TKT, TPI1, TPM3, TRAP1, TSC2, TUBA1B, TUBB, TUBB3, TUBB4A, TUBB4B, TUFM, TULP1, UBA1, UGDH, VCL, VCP, VIM, YWHAE, YWHAQ
Column: mmc1.xlsx-Sheet1-Unnamed_1; mmc1.xlsx-Sheet1-Unnamed_6; mmc1.xlsx-Sheet1-Unnamed_10
Caption: Supplementary Table S1List of identified proteins in Rg3(S)-treated senescent human dermal fibroblasts (HDFs). Here, the ratios of 2 h or 6 h or 12 h vs. 0 h were measured by MSE methods

Paper: PMC7033328
